Paper: PMC10937838
Gene lists read by software from the paper's tables and supplementary files (Rummagene). Names were converted to human gene symbols, whatever the organism studied; row order is not kept.

Column: mmc2.pdf-0-Unnamed_0
Genes (21): P2RY4, MGMT, ADA, P2RY13, GAPDH, PECAM1, LPAR6, P2RY14, P2RX5, P2RY10, P2RX6, P2RY6, P2RX2, P2RY12, P2RX4, P2RX3, P2RY8, P2RX1, P2RX7, P2RY2, P2RY1
